Paper: PMC3795720
Source: Rummagene, which extracts columns of genes from supplementary tables. Genes are given as human symbols even where the study used another organism, and not in the table's order.

Column: pone.0076666.s001.xlsx-gene_ENDEAVOUR_information-Table_S1_The_prioritized_list_of_all_candidate_genes_by_ENDEAVOUR
Caption: of 960 genes whose gene symbols could be recognized by ENDEAVOUR (Figure 1 and **Table S1**)  This table provides the ENDEAVOUR ranking of 960 candidate genes and the source categories of each gene. (XLSX)  Click here for additional data file
Genes (948): AAAS, ABCA1, ABCD4, ABCG2, ABHD4, ABLIM1, ABO, ABR, ACE, ACIN1, ACKR1, ACOT1, ACOT2, ACOT4, ACOT6, ACP3, ACP5, ACR, ACTN2, ACYP1, ADA2, ADAMDEC1, ADCK1, ADGRG2, ADM, ADRA2A, AFM, AGA, AGGF1, AHSA1, AIP, AJAP1, ALCAM, ALDH6A1, ALK, ALKBH1, ALOX5, ALOX5AP, ALPL, AMBN, AMELX, AMOT, AMT, ANG, ANGEL1, ANGPTL2, ANK3, ANKRD31, ANOS1, ANPEP, ANXA5, ANXA8, AOC2, AP1G2, APC, APCS, APEX1, APOC1, APOE, APP, AQP1, AQP3, AQP5, AREL1, ARHGAP6, ARHGDIB, ARPC1B, ASL, ASPA, ASPH, ATM, ATP11C, ATP1A2, ATP7B, ATP9A, ATR, AVIL, BAAT, BAMBI, BATF, BAX, BBOF1, BCL2A1, BCL2L2, BCL3, BCR, BID, BIRC3, BLNK, BMF, BMI1, BMP1, BMP2, BMP4, BMP7, BMPR1A, BMPR1B, BMPR2, BOK, BOLL, BSN, BTC, C14orf119, C14orf93, C1QA, C1QB, C2, C3, C3AR1, C4A, C5, C6, C7, C8B, C9, CA10, CA12, CA2, CA3, CA4, CA6, CALB1, CAPG, CAPS, CARS1, CASP1, CASP3, CASP7, CASP8, CASP9, CBS, CCL11, CCL16, CCL17, CCL18, CCL19, CCL2, CCL20, CCL26, CCL28, CCL3, CCL4, CCL5, CCL7, CCL8, CCN1, CCN2, CCNB1IP1, CCR1, CCR10, CCR2, CCR5, CCR6, CCS, CD14, CD163, CD19, CD1A, CD1D, CD209, CD22, CD24, CD28, CD37, CD4, CD40, CD44, CD48, CD5, CD53, CD55, CD59, CD68, CD69, CD74, CD79A, CD80, CD83, CD84, CD86, CDA, CDH12, CDH24, CEACAM5, CEBPE, CEL, CERT1, CFI, CFP, CFTR, CHAT, CHD8, CHI3L1, CHI3L2, CHIA, CHL1, CIPC, CIT, CKB, CLC, CLOCK, CLPP, CLU, CMAS, CMTM5, COIL, COL15A1, COL17A1, COL1A1, COL1A2, COL3A1, COL5A3, COL7A1, COL8A2, COMP, COQ6, CORO1A, CPA3, CPD, CPE, CPM, CPN2, CPNE6, CPO, CPVL, CRABP1, CRHBP, CRLF1, CRP, CRYZ, CSF1R, CSF2RB, CSF3R, CSK, CST1, CST4, CTLA4, CTSB, CTSC, CTSH, CTSK, CTSS, CX3CL1, CX3CR1, CXCL1, CXCL10, CXCL11, CXCL12, CXCL13, CXCL2, CXCL5, CXCL8, CXCL9, CXCR3, CXCR4, CYBA, CYBB, CYFIP2, CYP1A1, CYTIP, DAD1, DAO, DAP, DBI, DCC, DCD, DCPS, DCT, DDX3Y, DEFB1, DEPP1, DHRS2, DHRS4, DHRS4L2, DHTKD1, DIO3, DKC1, DLST, DMBT1, DMD, DMP1, DNAL1, DPP6, DPT, DSP, DSPP, DST, DYM, E2F1, EBF3, ECD, ECI1, ECM1, EDA, EDARADD, EDNRA, EED, EFS, EGF, EGR1, EIF1AY, EIF2B2, ELK1, EMD, ENAM, ENC1, ENG, ENTPD5, EPHA7, EPO, ERAS, ERCC2, ERCC6, ERCC8, ERG28, ESRRB, EVC, EVI2A, EVI2B, F10, F12, F13A1, F2, F2R, F2RL1, F2RL2, F3, F7, F8, F9, FAP, FAS, FASLG, FBXW2, FCER1G, FCF1, FCGR2A, FCGR2B, FCGR3A, FCN1, FDPS, FER, FEV, FGD4, FGF10, FGF13, FGFR1, FGFR2, FGL2, FGR, FH, FHL2, FKBP11, FLCN, FLG, FMR1, FOS, FPR1, FRY, FST, FUS, FYB1, FYN, FZD1, G0S2, G6PD, GAA, GABRE, GAL, GALE, GALNS, GALT, GAN, GAP43, GAPDH, GCA, GCNT4, GDA, GDF1, GDF11, GDNF, GFAP, GFM2, GHR, GHRH, GJA1, GLA, GLCE, GLRX, GP2, GPATCH2L, GPC3, GPI, GPM6A, GPNMB, GPT, GRP, GSR, GSTZ1, GZMB, H3-3B, HAL, HBA1, HBA2, HBB, HBD, HBM, HCK, HCLS1, HDC, HEATR4, HEBP1, HEXA, HEXB, HGF, HIF1A, HLA-A, HLA-B, HLA-DMB, HLA-DPA1, HLA-DPB1, HLA-DQA1, HLA-DQA2, HLA-DQB1, HLA-DQB2, HLA-DRA, HLA-DRB1, HLA-DRB3, HLA-DRB5, HMGCR, HMOX1, HOMEZ, HP, HPN, HPR, HPX, HRC, HTN3, IBSP, ICAM1, ID2, IDE, IDS, IER3, IFI30, IFNA17, IFNA2, IFNA7, IFT88, IGFBP4, IGL, IK, IKBKB, IL10, IL10RA, IL11, IL13, IL17D, IL1B, IL1R1, IL1RN, IL25, IL6, IL7R, INA, INHBA, INS, IQGAP2, IRAK1BP1, IRF4, ISCA2, ISL1, ITCH, ITGA4, ITGAM, ITGAX, ITGB1BP1, ITGB2, ITGB4, ITM2A, IVL, JCHAIN, JPH4, JUN, KIF5C, KIN, KIT, KITLG, KLHL27, KLK4, KPNA2, KY, KYNU, LAMB3, LAPTM5, LARS1, LBP, LCN1, LCOR, LCP1, LCP2, LCT, LDOC1, LHB, LIAS, LIF, LIMK1, LIN52, LIPA, LOX, LPA, LPO, LRP10, LRP5, LRRC15, LRRC74A, LSP1, LTA, LTB, LTBP1, LTBP2, LTF, LUM, LY96, LYN, LYZ, LYZL2, MAF, MAFF, MAG, MAK, MAL, MALL, MAN2B1, MAP1B, MAP2, MAPK1, MAPK3, MARCO, MASP2, MATN2, MATN4, MB, MBL2, MBP, MCC, MCF2, MCL1, MDK, METTL3, MFN2, MGA, MGP, MIA, MIDEAS, MIF, MIP, MLH3, MLN, MMP1, MMP13, MMP14, MMP2, MMP20, MMP3, MMP9, MMUT, MNDA, MNT, MOS, MPG, MPI, MPO, MPPED2, MPZ, MRC1, MRPL52, MS4A1, MS4A4A, MS4A6A, MSC, MSN, MSR1, MT1G, MT1X, MT2A, MT3, MTHFD2, MTR, MUC4, MUC5B, MUC7, MVP, MYD88, MYH6, MYH7, NACA, NAP1L3, NARS1, NCAM1, NCF2, NCF4, NCS1, NDFIP2, NDRG2, NEBL, NEK9, NES, NF1, NFE2L2, NFIC, NFIL3, NFKB1, NGB, NGDN, NGFR, NIN, NKX2-3, NNMT, NNT, NOD1, NOD2, NODAL, NOX1, NPAT, NPC2, NPY, NRL, NRXN3, NTRK1, NTS, NUCLEOLIN, NUDT4, NUMB, OAT, OCM, OMD, OR10G2, OR10G3, OR11G2, OR11H12, OR11H4, OR11H6, OR4K1, OR4K13, OR4K14, OR4K15, OR4K17, OR4K2, OR4K5, OR4L1, OR4M1, OR4N2, OR4N5, OR4Q3, OR5AU1, OR6S1, ORM1, OSGEP, OSM, OSR2, OTC, OXA1L, PABPN1, PALM, PAM, PARP2, PAX3, PAX5, PCDH9, PCK2, PCNA, PDC, PDE8B, PDF, PDHB, PDLIM4, PDLIM7, PECAM1, PEG10, PELO, PEPD, PER2, PER3, PGF, PHEX, PHLDA1, PI3, PIGA, PIGG, PIM2, PIP, PIP4P1, PKD2, PLA2G7, PLAC8, PLAU, PLAUR, PLCL1, PLEK, PLG, PLPBP, PLXNB3, PMP22, PNMA1, POLE, POLI, POLK, POLL, POMC, POMT2, POR, PORCN, POU2AF1, POU4F1, PPCS, PPIA, PPIB, PPP1R3E, PREP, PRH1, PRH2, PRMT5, PROC, PROX2, PRUNE1, PSMB5, PTER, PTGER4, PTGS2, PTH, PTK2B, PTP4A3, PTPRC, PTPRK, PTS, RAB29, RAB2B, RAB31, RAC2, RAN, RBM23, RBM26, RECK, REL, RELA, REM2, REN, RGS2, RHOA, RHOU, RIOX2, RNASE1, RNASE10, RNASE11, RNASE12, RNASE13, RNASE2, RNASE3, RNASE4, RNASE6, RNASE7, RNASE8, RNASE9, RO60, RPE, RPGRIP1, RPS6KA2, RPS6KL1, RRH, S100A10, S100A12, S100A13, S100A8, S100A9, S100Z, SAA2, SAG, SALL2, SAMSN1, SASH3, SBDS, SCAP, SCARB1, SCO2, SCT, SDHA, SDHB, SELE, SELL, SERPINA1, SERPINA3, SERPINB2, SERPINE1, SERPINE2, SESN1, SFN, SFRP4, SIRPA, SLA, SLAMF8, SLC18A2, SLC1A4, SLC22A17, SLC2A3, SLC39A2, SLC7A11, SLC7A7, SLC7A8, SLIT2, SLITRK1, SLITRK6, SLPI, SMAD7, SMS, SNW1, SOCS1, SOCS3, SOCS5, SOD2, SON, SORL1, SOX3, SP2, SP3, SP4, SP5, SPANXB1, SPARC, SPIDR, SPOCK3, SPON1, SPP1, SPP2, SPR, SPRY2, SPTLC2, SRC, SRF, SRI, SRL, SRM, SSB, SSR4, ST7, STAB1, STAR, STATH, STOM, STS, SUGP1, SUPT16H, SV2C, SYT1, TACR1, TANK, TARS1, TAS1R2, TAS1R3, TAS2R38, TAT, TBX3, TEC, TEP1, TERT, TFAP2A, TFAP2B, TFAP2C, TFF2, TFIP11, TG, TGFB1, TGFB2, TGFB3, TGFBR1, TGFBR2, TGFBR3, THBS4, THTPA, TIAM1, TIMELESS, TIMP1, TIMP2, TINF2, TIRAP, TJP1, TKFC, TKT, TLE5, TLK1, TLR2, TLR3, TLR4, TMED10, TMED8, TMEM63C, TNF, TNFAIP3, TNFAIP6, TNFRSF11B, TNFRSF1B, TNFRSF21, TNFSF10, TNFSF11, TPR, TRA, TREM1, TRIM2, TRIO, TRPC1, TRPV1, TRPV4, TTC5, TTK, TTLL5, TTPA, TUBE1, TUFT1, TWSG1, TYR, TYROBP, UBC, UBD, UCHL1, UCN, UCP2, UNG, UPF1, UST, VAMP8, VASH1, VAX1, VCAM1, VDR, VIM, VIPAS39, VIT, WARS1, WDR41, XG, YLPM1, ZBED3, ZDHHC22, ZFHX2, ZMPSTE24, ZNF2, ZNF219, ZNF410
